Gene lists read by software from the paper's tables and supplementary files (Rummagene). Names were converted to human gene symbols, whatever the organism studied; row order is not kept.

Genes (7): P2RX5 P2RX3 P2RX1 P2RX2 P2RX7 P2RX4 P2RX6
Column: eph0099-0016.pdf-0-Receptor

Paper: PMC4208685
